Paper: PMC10834107
Source: Rummagene, which extracts columns of genes from supplementary tables. Genes are given as human symbols even where the study used another organism, and not in the table's order.

Column: 10-1055-s-0044-1779469.nxml-Table_2-ARC-associated_genes
Genes (13): BAG3, DCBLD2, DES, FLNC, LMNA, MYBPC3, MYH7, MYL2, MYL3, MYPN, TNNI3, TNNT2, TTN

Column: 10-1055-s-0044-1779469.nxml-Table_2-Unnamed_3
Genes (11): CTNNA3, DSC2, DSG2, DSP, JUP, LMNA, PKP2, SCN5A, TGFB3, TMEM43, TTN

Column: 10-1055-s-0044-1779469.nxml-Table_2-Unnamed_5
Genes (15): ACTC1, DMD, DTNA, LDB3, LMNA, MYBPC3, MYH7, NKX2-5, NSD1, PMP22, RPS6KA3, SCN5A, TNNI3, TNNT2, TPM1
